Paper: PMC5459945
Gene lists read by software from the paper's tables and supplementary files (Rummagene). Names were converted to human gene symbols, whatever the organism studied; row order is not kept.

Column: ncomms15188-s2.xlsx-Sheet1-Unnamed_7
Caption: Supplementary Data 1This table contains over 168 strain designs and metabolic control valves for the succinate production in Escherichia coli
Genes (5): ME2, SDHD, RPE, PHKA2, ME1

Column: ncomms15188-s2.xlsx-Sheet1-Unnamed_8
Caption: Supplementary Data 1This table contains over 168 strain designs and metabolic control valves for the succinate production in Escherichia coli
Genes (6): ME2, SDHD, TKTL1, TKT, RPE, PHKA2
